Gene lists read by software from the paper's tables and supplementary files (Rummagene). Names were converted to human gene symbols, whatever the organism studied; row order is not kept.

Genes (9): HAVCR2 GDF15 PLAUR LGALS4 IL1RN CCL20 REN TFF1 TNFRSF1A
Column: JNC-169-0-s002.pdf-41-Protein

Genes (32): TNFRSF1B CCL3 DSC2 CD83 MRC1 PALM2AKAP2 LAIR1 TFF2 CDCP1 NT5C1A CD80 SELE IGFBP4 IFI30 TNFRSF11A ADM PLA2G15 PIGR MMP12 ICAM1 IL18R1 CD74 APOF VSIG4 CD27 GAST VSIG2 EFNA4 CHCHD10 REG4 SIGLEC1 SHISA5
Column: JNC-169-0-s002.pdf-42-FABP1

Genes (32): TNFRSF9 TGFA SPINK1 COLEC12 EDA2R MZB1 TNFRSF14 SPINK4 CDH2 CD163 CFB RNASE6 FGFR2 OGN ADA2 GGH LILRA5 HIP1R ITGA5 CFI GFRA1 CD300E BCAN TNFRSF4 WFDC2 EFNA1 LGALS9 C7 HGF FSTL3 PRSS8 CTSD
Column: JNC-169-0-s002.pdf-43-DLL1

Genes (32): CSF1 CFH IL17C IL10RB GHRL ITGAV SPON2 ANGPT2 SIGLEC7 IL18BP EPO AREG SEPTIN8 CD79B EPHA2 OSCAR CD48 FAM20A MSR1 IGFBP1 DTNB RBFOX3 RET PTPRC ITGA11 CRH CCL22 NPC2 PIK3IP1 CA14 TNFRSF10B CNTN3
Column: JNC-169-0-s002.pdf-44-AGRN

Genes (32): B2M OMG CCL16 NECTIN2 SEL1L C1RL CSF3 IL18 CCL7 PILRA LBP LILRB4 TCN2 BST2 RELT STAB2 MDK CSTB TNFSF13B ANXA10 BTN2A1 TGFBR2 DCBLD2 IL4R LRP11 TNFRSF13B TNFSF8 IL6 CHGA FAM3C ACVRL1 OSM
Column: JNC-169-0-s002.pdf-45-TNFRSF12A

Genes (32): IGFBP3 ADAM8 NPDC1 CRIM1 TFF3 ATRAID SIRPB1 NBL1 GM2A ALCAM NHERF2 IL2RA EFEMP1 CTSL SPINT1 ADAMTS13 SORBS1 VEGFB IL19 VGF MARCO CHRDL1 COL18A1 IL33R GIPC2 NGRN LRRN1 DUT GHR FCRL5 LMNB2 SFRP1
Column: JNC-169-0-s002.pdf-46-IL1R1

Genes (31): A1BG OSMR FGA LETM1 RNASE10 IL6ST KIT FGL1 PDCD1LG2 RBP2 CCL14 CST7 CHL1 PDCD1 VWC2 AGR2 LRIG1 BSG SMPD1 PRUNE2 CNTN5 CFD GPA33 PPY SIGLEC9 LY9 KLK4 HPGDS BTN3A2 GAS6 ENPP2
Column: JNC-169-0-s002.pdf-47-NCR1

Genes (30): SLMAP CRELD2 CEACAM5 XPNPEP2 PPP1R14D VAT1 PECAM1 SSNA1 DPP7 NAAA MIA KLK7 FABP2 DPP6 C5 REG3A NEFL LAMP3 GOT1 GAS2 GFAP IGF1R SORCS2 SCG2 IL15RA AKAP12 PTN BPIFA2 CCL25 CCL11
Column: JNC-169-0-s002.pdf-48-CES3

Genes (31): SERPINA4 KEL IGDCC4 CLEC14A ADAMTS1 AMN CRNN FCER1A ENPP6 SERPINA1 IFNL1 MTIF3 SCARF2 SEZ6L TNFRSF21 CLPP ABRAXAS2 BOLA1 VIT NFU1 TNFRSF8 PRND FN1 ITIH3 LIF NECTIN4 TTR SIGLEC5 ALPP SNED1 C9
Column: JNC-169-0-s002.pdf-49-DMD

Genes (8): ACOT13 GIP MRPL58 CCL13 IL3RA CXCL9 ITIH4 HS6ST1
Column: JNC-169-0-s002.pdf-50-CXCL11

Genes (30): SHISA5 TFF1 REG4 LGALS4 HAVCR2 MRC1 NT5C1A EFNA4 FABP1 VSIG2 CDCP1 TNFRSF1B ICAM1 IL1RN PLAUR TNFRSF1A REN CHCHD10 CD27 PLA2G15 IL18R1 CCL20 PIGR DSC2 GDF15 TNFRSF11A CD80 ADM VSIG4 TFF2
Column: JNC-169-0-s002.pdf-53-Protein

Genes (32): SPINK1 SELE TNFRSF14 SIGLEC1 HIP1R APOF CTSD WFDC2 GFRA1 ITGBL1 CD83 ITGA5 HAVCR1 PALM2AKAP2 GAST LILRA5 TNFRSF9 FGFR2 ADA2 CD74 LAIR1 COLEC12 CFI MZB1 IGFBP4 PRSS8 IFI30 DLL1 TNFRSF4 CFB CDH2 CCL3
Column: JNC-169-0-s002.pdf-54-MMP12

Genes (32): EPO TNFRSF10A IL18BP NECTIN2 TGFA BCAN C7 RNASE6 EFNA1 DTNB FAM20A AREG LGALS9 CD300E GGH ADIPOQ EDA2R SPINK4 MSR1 CD48 CCL22 GHRL AGRN NPC2 IGFBP1 ITGA11 SIGLEC7 EPHA2 TNFRSF10B OGN FSTL3 SPON2
Column: JNC-169-0-s002.pdf-55-CD163

Genes (32): OSCAR CCL7 IL18 PILRA IL17C ADGRD1 CRH ITGAV TNFRSF12A CD79B RARRES2 FAM3C ACVRL1 SEPTIN8 ULBP2 CA14 IGFBP2 STAB2 ANGPT2 PTPRC BTN2A1 RELT CHGA LRP11 PIK3IP1 CFH MDK LILRB4 CSTB CSF1 IL10RB TCN2
Column: JNC-169-0-s002.pdf-56-CNTN3

Genes (32): GHR TNFRSF13B LBP OSM SIRPB1 DCBLD2 GRN IL2RA TNFSF8 B2M NPDC1 FCRL5 ADAM8 EFEMP1 BST2 SPINT1 AMBP IL1R1 COL18A1 CTSL MARCO SEL1L IL4R GIPC2 OMG CSF3 DUT IL19 ANXA10 CHI3L1 IL6 CCL16
Column: JNC-169-0-s002.pdf-57-TNFSF13B

Genes (32): VGF NGRN LRRN1 GM2A PRUNE2 PTGDS NHERF2 ADAMTS13 ATRAID LETM1 LMNB2 RBP2 SCPEP1 IL6ST ALCAM AGR2 C1RL CHRDL1 PDCD1 CST7 A1BG BTN3A2 IGFBP3 LY9 SORBS1 VEGFB CRIM1 TFF3 IL33R POF1B SMPD1 SFRP1
Column: JNC-169-0-s002.pdf-58-NBL1

Genes (29): CEACAM5 DPP7 C5 TFPI2 FGL1 PTN REG3A CCL14 BSG CD40 SLMAP SIGLEC9 NAAA CCL25 KLK4 TALDO1 SSNA1 GAS6 OSMR LRCH4 CCL11 NCR1 CES3 LAMP3 CRELD2 ENPP2 RNASE10 LRIG1 PDCD1LG2
Column: JNC-169-0-s002.pdf-59-FGA

Genes (32): KLK7 VAT1 GAS2 NEFL AMIGO2 IGF1R DMD TIE1 SLAMF7 PECAM1 BECN1 AKAP12 MIA CLEC14A PPY SEZ6L MAP2 GFAP ICAM3 LONP1 FABP2 CXCL8 EIF4EBP1 NECTIN4 SORCS2 GOT1 PPP1R14D XPNPEP2 SLC39A5 SLAMF6 HPGDS IL15RA
Column: JNC-169-0-s002.pdf-60-CHL1

Genes (31): ABRAXAS2 CXCL11 ADAMTS1 CLPP AMN APOH IFNL1 FN1 CRNN C9 DBI CXCL9 TNFRSF21 SERPINA4 CD99L2 TTR BOLA1 TNFRSF8 NFU1 PRDX3 MTIF3 VIT PRND SERPINA1 SCARF2 ENPP6 NUDT16 FCER1A ITIH3 ALPP DPP10
Column: JNC-169-0-s002.pdf-61-KEL

Genes (9): IL3RA IL17A CSRP3 HS6ST1 ACOT13 L3HYPDH CCL13 UNC79 MRPL58
Column: JNC-169-0-s002.pdf-62-GIP

Genes (32): AFM IGFBPL1 NPTXR RNASE6 ANGPT2 GHR CFH AMOT BCAN TNFSF12 IGFBP2 LEP CFI FABP3 CKB UPB1 CES1 RET CHCHD10 PLAUR GSTA1 LRTM2 MVK FURIN FABP4 RBFOX3 ACE2 VGF LGALS3BP SERPIND1 KHK GSTA3
Column: JNC-169-0-s002.pdf-66-PLXNB2

Genes (32): GFAP LDLR CALB2 CD276 SSC4D PON1 OMG CSF1 OSM PBLD GZMA SUOX EDA2R DCXR ACAA1 NEFL TGFA CD8A CTHRC1 TNFRSF11B LCAT ANGPTL2 CDCP1 ADH1B NAGPA IGFBP1 NTRK3 APOE ANGPTL4 PCSK9 CLEC3B NPY
Column: JNC-169-0-s002.pdf-67-ADH4

Genes (32): IFNLR1 CES3 IL33R PDGFRA EGFR IL19 P4HB SCRIB MMP9 THY1 NCR3LG1 TGFB1 CR2 ENO3 IL4R FGL1 TIGIT PAG1 MMP8 MEGF9 HPGDS SCG2 F7 SERPINA5 CLEC4A GFER CNTN5 PTPRC GRHPR EDN1 SORD SMAD1
Column: JNC-169-0-s002.pdf-68-GPR158

Genes (32): NUMB CRELD2 CHGA HRG CRYM ESM1 ADAMTS13 PRUNE2 PI3 TXNRD1 MYBPC1 SHMT1 PTH C1QTNF6 SUMF2 IQGAP2 AHSG SERPINA9 CRIM1 VCAN CDKN1A GZMH ENPP2 TCOF1 PRKRA TNFSF10 DPP6 AHNAK NOTCH1 B4GAT1 NIT2 ABL1
Column: JNC-169-0-s002.pdf-69-IL13RA1

Genes (32): ERBB3 FN1 DGKA YES1 FNTA LAT2 USP8 CDHR5 ERP44 XIAP IPCEF1 CFP SELP PTPRN2 IL5RA RTBDN AMOTL2 OPLAH PRKAR2A SERPINF2 ADA DCN EVI5 SYT1 CEP43 HMOX1 DIPK2B CXCL5 F11 IL22 ATXN2L GPR15LG
Column: JNC-169-0-s002.pdf-70-LATS1

Genes (32): YTHDF3 FLI1 CMIP USO1 PPP1R2 WFDC12 HGFAC LARP1 AP2B1 CEACAM16 C1S ATG16L1 ECM1 SNAP23 LGALS8 GORASP2 METAP2 OGA COL9A1 PCBP2 TARS1 BRAP TSPYL1 PPP3R1 IL15 NUDC FYB1 JAM3 C9 DNAJA2 PPP1R14D LZTFL1
Column: JNC-169-0-s002.pdf-71-SARG

Genes (28): COMT RNASEH2A MPHOSPH8 UFD1 CPA4 SNAP29 C1QL2 ZBTB16 VPS53 DOK2 EDF1 RNF41 ACOX1 CNPY4 VPS37A PLXNB3 FGD3 DNAJB1 KIFBP XRCC4 ANKMY2 DFFA GIT1 JPT2 MINK1 TWF2 WWP2 WASF1
Column: JNC-169-0-s002.pdf-72-FGFBP2

Genes (32): CKB LAIR1 CD79B SPINK4 PTGR1 EFEMP1 IGFBP2 MAMDC4 WFDC2 CD83 CGREF1 OGN DSC2 TNFRSF9 LILRA5 CDHR2 PIGR CCL3 NAGPA TNFRSF4 MRC1 CD300E ADIPOQ GHR SIGLEC1 MZB1 COLEC12 SHISA5 CDH17 CRH EDA2R ICAM1
Column: JNC-169-0-s002.pdf-75-IGFBP3

Genes (32): TTR NPY PAMR1 LAMB1 PIK3IP1 SCARF2 PDCD1LG2 EFNA1 SSC5D SIGLEC6 BTN2A1 OSCAR LRP11 SPINT1 ANGPTL2 ITGAV EPO MME BGLAP QSOX1 ENPP2 TCN2 ADGRD1 TNFRSF14 GHRL FCRL5 PILRA DLL1 ALCAM CSF1 GAST IL6ST
Column: JNC-169-0-s002.pdf-76-IGFBP4

Genes (29): EPHB4 BTD GAS6 GM2A PTGDS LRRN1 INSL3 CCL22 CHGA FGL1 SERPINA5 IL19 SIRPB1 TNFRSF21 CHRDL1 PTPRH VAT1 OSMR RNASE10 B2M ENO3 IL4R KLK4 ADAMTS13 LCAT LTBR RAB6A REG3A HPGDS
Column: JNC-169-0-s002.pdf-77-GALNT3

Genes (31): DRAXIN FCER1A ATP6AP2 SERPINA4 CLEC14A ALPP CD300LG CD38 IL3RA ITIH3 CGA TNFSF13B PPY C9 GFAP LAMP3 PBXIP1 LGALS4 SFTPD BCHE LTB GDF15 OMG NCAM2 RELT TNFRSF8 CD36 SLC39A5 TG NGRN CRIM1
Column: JNC-169-0-s002.pdf-78-CXCL16

Genes (32): TFF1 RIDA PRSS8 PALM2AKAP2 HGF CFI CTSD HAVCR2 REN CDH2 RTN4R FABP1 SIGLEC7 NT5C1A ADM LGALS9 SERPINF1 PLXNB2 CFB IFI30 CFH TNFRSF1A MRC1 VSIG4 IL18R1 CHCHD10 CCL20 FAM20A PCOLCE ITGA5 CD74 PLA2G15
Column: JNC-169-0-s002.pdf-79-IL1RN

Genes (32): IGF2R DTNB GAST TNFRSF12A PIGR HIP1R EFNA4 VSIG2 LMNB2 TGFA CD83 DLL1 LAIR1 SHISA5 ITGA11 STAB2 PTS REG4 IGFBP4 FGFR2 LPL BCAN ICAM1 SIGLEC1 PLAUR CCL22 SEPTIN8 PCBD1 GOLM2 GLA CRELD1 DSC2
Column: JNC-169-0-s002.pdf-80-CD163

Genes (32): MARCO CD48 TFF2 SEMA3F APCS TNFRSF9 CA14 CCL7 RELT C3 LILRB4 MSR1 CD27 SEL1L ANGPT2 IL17C TNFRSF10B SERPIND1 ACVRL1 MDK BST2 GGH CSF3 CSTB CCL3 EFNA1 IL6 CTSL EPO C1RL CSF1R LBP
Column: JNC-169-0-s002.pdf-81-TNFRSF1B

Genes (32): IL2RA GCHFR GIPC2 TNFRSF4 CHGA SORBS1 A1BG HHEX WFDC2 ZNRD2 TNFRSF13B ANXA10 OSM MZB1 MMP12 SCPEP1 P4HB CHI3L1 TMPRSS5 BTN3A2 TALDO1 OGN KIT IL18BP VEGFB PTPRC DUT INSL5 DCBLD2 IL33R IL18 POF1B
Column: JNC-169-0-s002.pdf-82-OMG

Genes (32): GAS2 BPIFA2 SFRP1 TP53I3 SSNA1 GOT1 BOLA1 AMN ADAMTS8 XPNPEP2 FN1 FGA DTYMK NHERF2 IL4R CRELD2 BECN1 ADAM8 TNFSF13B TOP2B NCR1 CCL14 SNRPB2 CTSC TFPI2 LGMN BACC1 CST7 LETM1 PAGR1 SIGLEC9 SETMAR
Column: JNC-169-0-s002.pdf-83-OSCAR

Genes (30): SH3GLB2 IFNL1 ADAMTS4 DYNLT1 IL15RA NAAA PPP1R14D CLPP RBP2 PREB CRIM1 CCL11 CXCL11 ADAMTS13 KLK4 DMD MTIF3 ADAMTS1 IGDCC4 PTN ADA TSNAX ICAM3 IL17A PRUNE2 ITIH4 SERPINA3 WDR46 PARP1 PRDX3
Column: JNC-169-0-s002.pdf-84-IL10

Genes (6): NFU1 SERPINA1 CXCL9 OXCT1 HMOX2 C2CD2L
Column: JNC-169-0-s002.pdf-85-FKBPL

Genes (32): LAIR1 CNTN3 CD79B CDHR2 PCBD1 CD83 CCL20 HAVCR2 ADIPOQ PIGR EDA2R CD300E IGFBP2 CRH IL1R1 SIGLEC1 LPL COLEC12 CKB PTGR1 SPON2 LILRA5 DSC2 TNFRSF9 SHISA5 ICAM1 MRC1 CGREF1 SPINK1 TNFRSF4 IGFBP3 GGT1
Column: JNC-169-0-s002.pdf-92-EPHA2

Genes (32): NPY MAMDC4 NAGPA CEMIP2 DLL1 IL6ST TCN2 OGN WFDC2 EFEMP1 IL10RB LAMB1 MZB1 PDCD1LG2 ANGPTL2 BTN2A1 SCARF2 ADH4 IGFBP4 MME CSF1 SIGLEC6 GSTA3 PAMR1 CCL3 LRP11 CDH17 GHR ADGRD1 PIK3IP1 NECTIN2 EPO
Column: JNC-169-0-s002.pdf-93-SPINT1

Genes (31): DCXR SIRPB1 GGH GAST SSC5D BTD INSL3 TNFRSF14 ADAMTS13 B2M QSOX1 CCDC80 LY9 TTR LRRN1 EFNA1 ENPP2 GHRL IL18BP PTPRH GM2A TNFSF8 LAYN BGLAP WFIKKN2 FCRL5 ALCAM PTGDS GAS6 PILRA SERPINA5
Column: JNC-169-0-s002.pdf-94-OSCAR

Genes (30): SLAMF7 CHGA CD38 CEACAM1 FGL1 CRIM1 KLK4 HRG CD36 TNFRSF21 SERPINA4 CGA CLEC14A IL4R IL18 CXCL16 CCL22 CHRDL1 LCAT ADAM8 OSMR REG3A IL17C EPHB4 TNFSF13B RNASE10 HPGDS BCHE NHERF2 LTBR
Column: JNC-169-0-s002.pdf-95-IL19

Genes (31): DRAXIN CSF3 ITIH3 CCL20 SLC39A5 IL18R1 TFF1 TIMP3 HSD17B14 NECTIN4 LTB C9 TG IL1RN LGALS4 NT5C1A CD300LG PBXIP1 FCER1A PCOLCE TNFRSF8 LAMP3 CDH2 CCL25 GDF15 SFTPD FABP1 GFAP NOTCH3 ALPP IL3RA
Column: JNC-169-0-s002.pdf-96-NGRN

Genes (32): PLA2G15 HGF ADM MRC1 SERPINF1 CD163 PRSS8 CFB FGFR2 FAM20A CRELD1 ITGA5 EFNA4 VSIG4 TNFRSF1A PLXNB2 CFI RIDA CFH DSC2 CD74 REN GAST LPL RTN4R CTSD LGALS9 IFI30 HAVCR2 CHCHD10 SIGLEC7 PLAUR
Column: JNC-169-0-s002.pdf-97-PALM2

Genes (32): VSIG2 IGFBP4 TNFRSF10B CTSL SIGLEC1 CD27 TGFA GOLM2 CCL22 APOD TNFRSF14 REG4 DLL1 MVK CCL3 STAB2 PIGR IGF2R HIP1R GLA CCL7 ITGA11 CD83 LMNB2 CDCP1 PTS SEPTIN8 LAIR1 SHISA5 DTNB TNFRSF1B TNFRSF12A
Column: JNC-169-0-s002.pdf-98-ICAM1

Genes (32): IL17C LILRB4 LILRA5 CHGA SEL1L DCBLD2 VEGFB ADA2 CHI3L1 CSTB CSF3 MSR1 ACVRL1 C1RL SPINK4 EFNA1 CD48 TFF2 TNFRSF9 GGH BST2 CSF1R P4HB LBP PAMR1 MDK OGN MZB1 CA14 RELT IL6 EPO
Column: JNC-169-0-s002.pdf-99-BCAN

Genes (32): OMG LGMN ERMAP APCS IL33R CD72 TNFRSF4 WFDC2 PTPRC MMP12 MARCO ULBP2 A1BG TNFSF13B POF1B HJV KIT HHEX ZNRD2 SCPEP1 CRELD2 GIPC2 IL18 SORBS1 TALDO1 IL18BP DUT TNFRSF13B TMPRSS5 ANXA10 GRN IL2RA
Column: JNC-169-0-s002.pdf-100-BTN3A2

Genes (32): CST7 ADAM8 LRCH4 CHCHD6 TFPI2 SIAE HNRNPUL1 NCR1 CDHR5 LETM1 GOT1 BPIFA2 BECN1 SSNA1 IL4R BACC1 CCL14 CD40 DPP7 XPNPEP2 TP53I3 NUCB2 TOP2B CD36 OSCAR SORCS2 GCHFR LGALS3 SFRP1 AMN ADAMTS8 ARSA
Column: JNC-169-0-s002.pdf-101-CD164

Genes (32): ENPP6 ICAM3 HDGFL2 EEF1D PAGR1 WDR46 RBP2 PRDX3 CXCL11 PSIP1 GAS2 ADA BOLA1 IL10 CCL11 DMD DBI CTSC SOD2 SNRPB2 ADAMTS4 PARP1 UBE2L6 ESYT2 DTYMK CLPP CD2AP SETMAR MTIF3 PRUNE2 FN1 ICAM4
Column: JNC-169-0-s002.pdf-102-SLMAP

Genes (32): SOD1 ADGRF5 NFU1 MAP2K1 PDCD5 SH3GLB2 NAAA STIP1 HMOX2 TSNAX IGDCC4 NUDT16 DNAJC9 FKBPL PPP1R14D CRIM1 ADAMTS1 ACYP1 PREB ITIH4 ADAMTS13 DXO PTN IGF1R IFNL1 AP3B1 SERPINA3 ENTPD5 SRPK2 IL17A ATG16L1 CCL13
Column: JNC-169-0-s002.pdf-103-USP25

Genes (10): IGBP1 UNC79 ACOT13 SWAP70 TNC CASP10 OXCT1 CXCL9 WARS1 DRC8
Column: JNC-169-0-s002.pdf-104-CYB5R2

Genes (32): CFH CES1 RTN4R GHR AMOT NPY ACY1 FURIN KHK GPD1 LGALS3BP CNTN3 LEP UPB1 AFM CPM IGFBP2 MVK PLAUR GSTA3 SERPINF1 CBS VGF SSC4D ANGPT2 ADH4 CKB FABP4 SUOX GSTA1 CD80 IGFBP1
Column: JNC-169-0-s002.pdf-111-IGSF9

Genes (32): CR2 MTUS1 VWA1 NOMO1 RET PDGFRA CFI ERBB2 ENO3 TNFSF12 SORD CD8A ANGPTL2 CALB2 FGF23 CLEC3B IL13RA1 LRTM2 DCXR HPGDS THY1 TNFSF10 ACAA1 UMOD PBLD LDLR RNASE6 SERPIND1 DSG4 SCLY CES3 MILR1
Column: JNC-169-0-s002.pdf-112-NEFL

Genes (31): C1QTNF6 PLEKHO1 NIT2 MFAP5 HHEX CDHR5 IQGAP2 P4HB SERPINA5 C9 CRYM GRHPR GFER NPTXR FGL1 LCAT ADAM8 PPL GPR158 TNFRSF13C FGFBP2 PLSCR3 CLUL1 IL4R TIGIT BCHE NCS1 GCNT1 PTPRF IL5RA ADAMTS13
Column: JNC-169-0-s002.pdf-113-GFAP

Genes (32): ATXN2L SUMF2 NUMB LARP1 ADA AHSG MEGF9 PRKAR2A CDKN1A SERPINA4 LAT2 COL4A1 TXNRD1 DNM3 FNTA PTH TTR MLN ITIH3 YES1 EVI5 ABL1 SMAD1 SERPINF2 AGRP F7 KLK4 EGFR DGKA KLK14 LATS1 DLK1
Column: JNC-169-0-s002.pdf-114-ROBO2

Genes (31): PLXNB2 LEFTY2 CD276 PAG1 RET LTBP2 LRTM2 LGALS4 NPTXR RBFOX3 ADM ERBB3 PTPRN2 CSF1 NHLRC3 YTHDF3 BCAN TARS1 TNFRSF11B TNFRSF12A METAP2 WWP2 IGFBPL1 GDF15 NUDC PLAUR OMG GZMA APOE ATOX1 VGF
Column: JNC-169-0-s002.pdf-115-COL9A1

Genes (32): SYT1 BPIFB1 SCG3 SERPINA5 HNRNPK OSM SCG2 NAGPA SCRIB GFAP CHCHD6 AMOTL2 AMOT CLSPN CEP43 ANGPTL4 GPR15LG XRCC4 EGFR GHR IL19 IFNLR1 MEGF9 C1orf56 IL22 VCAN POSTN EDA2R IL33R GZMH KLRK1 QSOX1
Column: JNC-169-0-s002.pdf-116-CGREF1

Genes (32): CD300E IGFBP1 ICAM1 TNFRSF10A CFB ADM CCL22 LILRA5 CD74 MXRA8 PIGR EDA2R SPINK4 GAST SIGLEC1 APOF CD27 TNFRSF9 CCL3 LAIR1 CHCHD10 OGN PLA2G15 ANGPT2 CDCP1 CD80 DSC2 VSIG2 CFI SIGLEC7 ITGA5 CD83
Column: JNC-169-0-s002.pdf-121-EFNA4

Genes (32): CCL7 IGFBP4 COLEC12 HIP1R MSR1 SEPTIN8 DTNB RARRES2 NT5C1A CD48 TNFRSF4 DLL1 CTHRC1 WFDC2 ACVRL1 GGH SHISA5 LGALS9 PIK3IP1 BPIFB2 EPO TGFA MZB1 CA14 AGRN TNFRSF14 OSCAR EPHA2 IFI30 PTPRC CCN4 CFH
Column: JNC-169-0-s002.pdf-122-SELE

Genes (31): BST2 ECHS1 TNFSF8 ITGA11 MDK CST7 DUT IL18 CSTB TALDO1 IL4R IL17C CHGA LRRN1 GHR RBP2 IL2RA CCL16 ALCAM BTN3A2 PILRA ANXA10 IL19 TCN2 RELT TNFSF13B SMOC1 LGMN IL12B ADAM8 EFNA1
Column: JNC-169-0-s002.pdf-123-SFRP1

Genes (32): NCR1 VGF DPP7 OMG LY9 ENPP2 BSG KLK4 SORCS2 CRNN ZBTB17 C5 PTN NIT2 IGFBP3 NGRN AMIGO2 GPA33 IGF1R CHRDL1 NPDC1 OSMR CSF3 PRUNE2 CES3 CRIM1 A1BG ADAMTS13 C1RL TP53I3 CTSL KIF22
Column: JNC-169-0-s002.pdf-124-PDCD1

Genes (32): TNFRSF19 CHL1 LAMP3 CCL11 AKAP12 ICAM3 SIGLEC5 NEFL BGLAP MTIF3 VIT NAAA CD40 CCL25 CCL13 CST1 SSNA1 DBI CLEC14A SLMAP ABRAXAS2 NFU1 GRHPR AMN CXCL8 PECAM1 MIA CCL14 CEACAM5 HPGDS REG3A FABP2
Column: JNC-169-0-s002.pdf-125-CD1C

Genes (30): NFKB1 NUDT16 TFF1 ACOT13 SEZ6L PALM2AKAP2 TNFRSF1A IL1RN CCL20 PSAPL1 PGD GDF15 CXCL9 MRPL58 CSRP3 GIP VSIG4 PRSS8 SWAP70 TNFRSF8 PBXIP1 KLK3 CXCL11 APOM HS6ST1 CNTN2 L3HYPDH SCARF2 REN SERPINA1
Column: JNC-169-0-s002.pdf-126-USP25

Genes (32): FGFR2 IFI30 IGFBP4 DLL1 SIGLEC1 CD27 BCAN NT5C1A LBP REG4 SPON2 RNASE6 SPINK1 DSC2 PLA2G15 GAST TGFA NPY PLAUR MZB1 MRC1 CHCHD10 CDCP1 NPC2 EFNA1 IGFBP2 CSF1 CKB TFF3 GHRL HAVCR2 ITGAV
Column: JNC-169-0-s002.pdf-127-SHISA5

Genes (32): TNFRSF13B GM2A IL18 B2M TCN2 AGR2 OMG DMD TREH ITGA11 TNFRSF9 GPR37 CHGA CD79B CSF3 SEL1L TNFRSF4 CRH LILRB4 NHERF2 HJV WFDC2 OSCAR ATRN ICAM4 IL17C LAMP2 LDLR IL18BP LIF LAIR1 ICAM1
Column: JNC-169-0-s002.pdf-128-TNFRSF1B

Genes (8): VAT1 MMP10 KLRD1 LETM1 FGL1 CEACAM16 EFEMP1 LTBR
Column: JNC-169-0-s002.pdf-129-B4GALT1

Genes (32): PIGR ITGA5 IL1RN LILRA5 LAIR1 CCL20 CFI CTHRC1 CD80 ADA2 MMP12 CD74 VSIG2 CCL3 CD83 CFB CD27 TNFRSF9 SPINK4 SIGLEC1 OGN CCL22 TNFRSF10A EFNA4 GAST HAVCR2 CDCP1 DSC2 MXRA8 ADM TFF2 GFRA1
Column: JNC-169-0-s002.pdf-135-ICAM1

Genes (32): PTPRC SEPTIN8 HIP1R ADGRD1 CA14 RARRES2 EDA2R SHISA5 WFDC2 ANGPT2 CHCHD10 PLA2G15 CD48 CCL7 C7 IGFBP4 EPO GGH NT5C1A CD163 CD300E LGALS9 EPHA2 COLEC12 TNFRSF14 DLL1 CFH IFI30 DTNB MSR1 SIGLEC7 TNFRSF4
Column: JNC-169-0-s002.pdf-136-IGFBP1

Genes (32): ITGA11 OSCAR RBP2 SFRP1 CCN4 CST7 DUT IL18 RELT ACVRL1 CD109 IL18BP SPINK1 CSTB IL4R PIK3IP1 BTN3A2 CHGA CTSS LGMN TNFSF8 BST2 TCN2 ANXA10 SCPEP1 ECHS1 MZB1 PILRA IL17C TNFSF13B MDK LRP11
Column: JNC-169-0-s002.pdf-137-CSF1R

Genes (32): NPDC1 NCR1 IL19 CTSL NIT2 PDCD1 CD40 CRIM1 FCRL5 SIAE IGFBP3 TP53I3 CSF3 CES3 SPINT1 ALCAM A1BG OMG TALDO1 CRLF1 OSMR IGF1R IL6ST LRRN1 NGRN BSG DPP7 IL2RA LY9 GHR TNFSF13 ATRAID
Column: JNC-169-0-s002.pdf-138-ADAM8

Genes (32): SLMAP LAMP3 LRCH4 DBI CCL25 CEACAM5 CHRDL1 SSNA1 GRHPR PTN CHL1 CRNN CD1C ZBTB17 AMIGO2 SLAMF6 SORCS2 PRUNE2 ZNRD2 ADAMTS13 CCL11 PLIN3 ICAM3 ABRAXAS2 LRIG1 CRELD2 KIF22 NAAA LDLR HHEX LONP1 CXCL8
Column: JNC-169-0-s002.pdf-139-C5

Genes (32): CCL13 PRKAR2A NUDT16 USP25 PECAM1 NFKB1 CCL14 PRDX3 UBE2L6 TRIM58 EIF4EBP1 RNASE10 REG3A SCARF2 CCL5 F2R EEF1D PCYT2 GIP FABP2 CLPP NEFL VIT MTIF3 AMN PPP1R14D LEO1 MECR AKAP12 ARHGEF1 CST1 NFU1
Column: JNC-169-0-s002.pdf-140-CLEC14A

Genes (30): ACOT13 SERPINA1 DTYMK GDF15 TNFRSF8 L3HYPDH PPP2R5A TNFRSF1A HEXIM1 CCL20 CXCL11 IL18R1 UNC79 CXCL9 CNTN2 SPON2 SWAP70 TFF1 REN AP3B1 NRP2 MRPL58 SOD2 CD27 CRYBB1 IL1RN PRSS8 CMIP PGD SEZ6L
Column: JNC-169-0-s002.pdf-141-CSRP3

Genes (32): MZB1 SIGLEC1 ITGAV NPC2 VSIG4 DLL1 IFI30 CDCP1 LBP GHRL CHCHD10 LAIR1 IGFBP4 CSF1 HAVCR2 TNFRSF1B TGFA EFNA4 NT5C1A SPINK1 CDH2 PLAUR IGFBP2 TNFRSF12A PLA2G15 FGFR2 CKB HIP1R PALM2AKAP2 EFNA1 DSC2 SHISA5
Column: JNC-169-0-s002.pdf-142-REG4

Genes (31): TFF3 TNFRSF9 OMG IL17C DMD IL18BP GAST ITGA11 AGR2 LIF ICAM1 TNFRSF13B OSCAR SEL1L IL18 TFF2 IL10RB DCBLD2 TNFRSF4 TREH CD79B GPR37 B2M GM2A NPY ICAM4 LILRB4 ATRN TCN2 MAN2B2 CD83
Column: JNC-169-0-s002.pdf-143-WFDC2

Genes (11): LETM1 MMP10 FGL1 LTBR CSF3 EFEMP1 VAT1 CHRDL1 B4GALT1 CEACAM16 KLRD1
Column: JNC-169-0-s002.pdf-144-SLC9A3R2

Genes (32): ACAA1 LRTM2 ENPP2 NAGPA LPO NTRK3 EDA2R MMP9 GPR158 NPY MEP1A PAMR1 ACE LILRB1 IFNLR1 IGF2R SERPIND1 CLUL1 LCAT CR2 KHK AGR3 PTPRR TNFSF12 SERPINA7 ACAN RET CLEC3B LDLR DPY30 CD72 ENO3
Column: JNC-169-0-s002.pdf-150-AMOT

Genes (32): VWF TXNRD1 CSF2RA ATXN2L GFAP GAPDH SKAP1 C1QTNF6 TIGIT HPGDS CPVL MEGF9 DYNLT1 CRIM1 DNM3 NIT2 ESM1 CCL19 VMO1 SERPINA5 GFER BPIFB1 MYBPC1 GAL FNTA NEFL SPTLC1 AHSG PTH EGFR GRHPR OMG
Column: JNC-169-0-s002.pdf-151-CLSTN2

Genes (32): TNFSF10 CRYM LATS1 IQGAP2 ESYT2 PRKRA JAM3 EEF1D C2 NOTCH1 CEACAM8 DPP10 SH2D1A C1S GALNT7 CACNB3 AKAP12 MYL4 RTBDN CXCL6 ABL1 EPHA4 DGKA DCN LAT2 NUMB CSF3 CDKN1A SMAD1 CD6 ATG16L1 SERPINA4
Column: JNC-169-0-s002.pdf-152-F7

Genes (32): PRELP OPHN1 CD33 ZBTB16 GRP PPP1R14A GCC1 USO1 LZTFL1 ECM1 AGRP ERP44 VCAN CFP PKN3 CD200R1 PCBP2 OLR1 FGD3 COX6B1 CFHR2 YTHDF3 PRND TANK TARS1 C1orf116 FCRL6 METAP2 CD70 FCGR2B CXCL5 YES1
Column: JNC-169-0-s002.pdf-153-PRUNE2

Genes (31): RNASE1 GIT1 OMG IGSF9 CAMKK1 PDZK1 CFI LRTM2 CSF2RB IGFBPL1 VGF CD4 CGREF1 GPD1 GSTA3 C4BPB HS6ST1 NPTXR CTHRC1 APOM GDF15 CKB AMOT RBFOX3 ANGPTL2 PLAUR BCAN RET ANGPT2 CMC1 CHCHD10
Column: JNC-169-0-s002.pdf-154-CHMP6

Genes (30): LCAT GFAP IL4R SYT1 C1orf56 PCSK9 WFDC2 CALB2 NEFL IGFBP2 IL19 GHR CES3 ADAM9 GPNMB LDLR KHK XCL1 TNFRSF6B ICAM4 SUSD5 ACY3 EGFR CHGA LMNB2 CLEC6A PLG RNASE6 ANXA2 VWA1
Column: JNC-169-0-s002.pdf-155-SERPIND1

Genes (16): HMOX1 SERPINA5 CDHR5 IL15 ERBB3 IL32 CEP43 SCG2 NCR3LG1 PTH1R MMP10 SUMF2 MEGF9 SCRIB CRELD2 GZMH
Column: JNC-169-0-s002.pdf-156-F7

Genes (32): MMP12 CD74 IGFBP4 IGFBPL1 ITGA5 IL1RN SCARB2 MSR1 VSIG2 RNASE1 LAIR1 FCAMR VSIG4 SHISA5 RNASE6 FABP3 REG4 PLAUR TNFRSF1B CD80 RBFOX3 PRCP ITGBL1 FAM20A TNFRSF10A HAVCR2 IFI30 SCARA5 TNFRSF10B TNFRSF12A CTHRC1 CFI
Column: JNC-169-0-s002.pdf-160-PCOLCE

Genes (32): TREM2 PIK3IP1 CFH ICAM1 PLAT KRT18 HGF OCLN DSC2 CCL3 AGRN EPHA2 AMBP TFF2 EFEMP1 SIGLEC7 FURIN DTNB SIGLEC1 TGFBR2 HSPB6 CD27 WFDC2 IGSF9 IL18R1 NPC2 CILP OGN TNFRSF9 CCL20 CHRDL1 RNASE4
Column: JNC-169-0-s002.pdf-161-TNFRSF11B

Genes (32): MMP7 B3GNT7 CCDC80 CST3 CA14 SMOC1 CD83 RBP5 GAST CHI3L1 TIMP1 CCL7 DPT IL10RB CFB PKD1 PLA2G15 IGFBP7 CRHBP ADAMTSL2 DLL1 SERPINF1 NEFL SPON1 TNFRSF14 HIP1R CES1 CD300E ADA2 RARRES2 SPINK4 CD163
Column: JNC-169-0-s002.pdf-162-RIDA

Genes (32): BTN2A1 PAMR1 SPON2 PCBD1 ACVRL1 FAS FAM3C HNMT COL6A3 TNFRSF4 IL6 BCAN B2M FUOM ELN PGF C7 LMNB2 CDHR2 ACP5 CRELD1 ASGR1 SEPTIN8 ACE2 CD302 SPINK1 CCL16 SELE LILRB4 GIPC2 UPB1 HEG1
Column: JNC-169-0-s002.pdf-163-IL18BP

Genes (32): LRP11 CSF1 DCBLD2 RET GGH AOC3 GLA PILRA CPM GPD1 CCL22 SORBS1 ST6GAL1 TNFRSF6B CCN3 LILRA5 FGFBP1 LECT2 EFNA1 FGA CLMP LGALS1 NPL CTSZ INHBB COL18A1 CD59 PTS TNFSF13 MARCO REN FTCD
Column: JNC-169-0-s002.pdf-164-CTSO

Genes (32): CD276 ADGRE2 MXRA8 EPS8L2 IGDCC4 NPDC1 CCN5 CD72 ADIPOQ NECTIN2 NHLRC3 SEMA3F ANGPT2 RNF149 GGT1 ACAN IGF2R HEPH CPXM2 CRIP2 SNCG SCARF2 SFRP1 F9 ATRAID LAYN CDH15 PSAP PIGR IGFBP2 HSPG2 STAB2
Column: JNC-169-0-s002.pdf-165-INHBC

Genes (32): PCSK9 PLIN1 CTSL MVK CCN4 AFM CXCL16 ACY3 MYBPC1 CKB NCS1 CDH1 CTSS C2 GSTA1 SLAMF8 DSG4 C1QTNF1 FBP1 CXCL17 OSMR RELT CCL18 ANGPTL2 CCL11 KLRD1 CSTB CD4 SORCS2 STC1 KLK4 CHGA
Column: JNC-169-0-s002.pdf-166-ALCAM

Genes (32): CXCL9 KYNU IMMT CXCL10 IL18 REG1A A1BG DPY30 VWC2 SIGLEC10 KRT19 ULBP2 GM2A ADH1B TNFRSF13B CKAP4 MDK ADGRE5 LAMP3 SSC5D PTPRC ANXA10 PTN TGFA IL4R XG ADH4 SIGLEC8 CCL25 JAM2 IGSF8 CRIM1
Column: JNC-169-0-s002.pdf-167-LDLR

Genes (31): C1orf56 CD79B CXCL8 IL6ST C3 EDN1 CA6 B4GALT1 SIRPB1 AGR2 FLT3LG KLRF1 SERPIND1 NOMO1 LAG3 FGF21 BPIFB2 LEP NBL1 OSCAR GALNT10 ANGPTL7 DKK4 PCDH9 MLN GCHFR ADAMTS16 TNFSF13B CFD IGF1R GRN
Column: JNC-169-0-s002.pdf-168-EFCAB14

Genes (32): ANGPTL4 LGALS3 CD48 TFPI2 KIT PBLD ATRN LBP CRH ADAM9 MFAP4 MYL3 ITGAV SUSD5 ACTA2 TCN2 GCNT1 KHK SCPEP1 CGREF1 BSG ZNRD2 DDAH1 PALM VEGFB IL2RA NTRK3 PTGDS SEL1L THY1 ERBB2 FASLG
Column: JNC-169-0-s002.pdf-169-GOLM2

Genes (31): LTBR RBP2 CRLF1 SCRG1 SFRP4 MAMDC2 TNF CA5A CCL14 OBP2B CRISP3 ERMAP C5 COCH CD300C IL17C EGFL7 IL15RA OMD CD8A SORD FN1 CHCHD6 MAN2B2 IL13RA1 CES2 CCL13 ALDH1A1 PILRB MOG TPP1
Column: JNC-169-0-s002.pdf-170-BST2

Genes (32): REG1B ARSA CALCA ADAMTS4 GRPEL1 PDCD1LG2 POF1B BTN3A2 TNFSF8 CST6 CD46 LRIG3 KIAA0319 SRPX LTBP2 CD40 EZR PHOSPHO1 GPNMB S100A13 NOS1 CCL4 REG3A GDNF IL16 CRTAC1 NRP1 ANGPTL3 P4HB SPINT2 ECHS1 EPO
Column: JNC-169-0-s002.pdf-171-TAFA5

Genes (32): CTSC LTBP3 THBD GGT5 CEACAM5 WFIKKN2 VEGFA LMOD1 CLEC14A GAL CTSV KLK7 DLK1 OPTC PLB1 TNFRSF21 CGA APOA1 FCER2 TGFB1 SLMAP PDCD1 F7 CD300A IL33R PHLDB1 NTRK2 IFNGR2 NCR1 CRELD2 MIA MAD1L1
Column: JNC-169-0-s002.pdf-172-MERTK

Genes (31): CD14 TCOF1 SETMAR SOST IGFBP6 TFF3 CLUL1 FCRL2 CBLIF NPY ENAH CTBS TP53I3 SIGLEC9 EPHA1 IL12RB1 LILRA2 PRUNE2 TNFRSF19 AHNAK CNTN2 LGMN CR2 APOA4 ADAMTS13 LRRN1 KIF22 ENPP2 KCTD5 CD109 IDO1
Column: JNC-169-0-s002.pdf-173-LILRB2

Genes (31): SORT1 BACC1 PECAM1 HHEX RNASE10 C1RL TLR3 GPR15LG ISM1 APCS SIAE ZBTB17 PDGFRA IL12B ADAM8 DAG1 CHRDL2 VCAM1 IGFBP3 PTPRZ1 NUCB2 HYAL1 MB GLB1 DTX3 CD70 ADAMTS1 SLAMF6 CD34 LRIG1 VIT
Column: JNC-169-0-s002.pdf-174-QSOX1

Genes (30): NOTCH3 ITIH3 THOP1 SMOC2 ITGA2 PPP1R14D NCR3LG1 TALDO1 DCN PTPRK SPOCK1 TINAGL1 FABP2 PTPRM PLXDC2 FABP9 SSNA1 SEZ6L ENTR1 C1S SMPD1 ART3 CCL19 LY9 GSR NGRN NHERF2 BCHE LETM1 CLEC6A
Column: JNC-169-0-s002.pdf-175-RBKS

Genes (31): XCL1 DPP7 BCL2 HRG SYT1 GAS6 CDHR5 TGOLN2 GOT1 PROS1 PHYKPL CSF3 DNM3 BNIP3L HNRNPUL1 ERBB4 DUT NIT2 CD248 ENPP5 TSPAN1 ANG MOCS2 MILR1 SMAD5 TNFRSF8 TMSB10 CHL1 PTH TIGIT FOLR2
Column: JNC-169-0-s002.pdf-176-TOMM20

Genes (32): CXCL11 PREB BAMBI LRCH4 CD101 CCN1 MSLN MEPE CHGB DPP10 SNED1 TAX1BP1 OMG LEO1 FGL1 STC2 UBE2L6 SUMF2 PSG1 GIP CNTN4 ROBO2 FBLN2 PLA2G2A FNDC1 DMD SNRPB2 LCN15 PAEP NFKBIE CDH6 PARP1
Column: JNC-169-0-s002.pdf-177-GFAP

Genes (30): ADIPOQ MAP2 CD99 ANXA5 F13B MMP1 APOA4 CNTN3 APOC1 GDF15 EGFR ALPP PLA2G7 WNT9A AFM NPY ESYT2 IGFBP1 TFF1 BOLA1 FTCD SSC5D TREH CD99L2 KIF1C CSRP3 C7 REN SPINK1 UPB1
Column: JNC-169-0-s002.pdf-178-INSL3

Genes (31): NCAM2 LPO GHR PBXIP1 AMY2A IL19 RECK GSTA3 FGFBP2 CD300E CEACAM16 CRLF1 BTD DSC2 CCL20 LAMP2 ASAH2 SPINT1 TCN2 LCAT CD79B ANGPTL2 ATRN CD163 ITGAV GAST CLEC4M PTK7 MZB1 FGL1 SFRP4
Column: JNC-169-0-s002.pdf-179-ADA2

Genes (12): CD63 FGF5 SLC39A5 GPA33 LRRN1 C9 OSCAR MLN SERPINA4 SLAMF7 SCRG1 GPC5
Column: JNC-169-0-s002.pdf-180-KIT

Genes (32): SERPINF1 FGFR2 CTSD TNFRSF1B IL18R1 TNFRSF11A VSIG2 ADM ICAM1 PALM2AKAP2 APOF CD27 PLAUR CCL20 LAIR1 CFI HAVCR2 CHCHD10 REG4 NT5C1A MRC1 CDH2 PRSS8 FABP1 EFNA4 SHISA5 COLEC12 CD80 TNFRSF1A PLA2G15 CDCP1 PCOLCE
Column: JNC-169-0-s002.pdf-190-IL1RN

Genes (32): SELE CD83 CCL3 SIGLEC1 VSIG4 LILRA5 TNFRSF9 DSC2 GFRA1 MMP12 IL10RB CFH CD74 HAVCR1 CCL22 GGH IGFBP4 PIGR RNASE1 CILP DLL1 AGRN RNASE6 RIDA ITGA5 FCAMR HIP1R IFI30 GAST LGALS9 TFF2 TNFRSF14
Column: JNC-169-0-s002.pdf-191-CFB

Genes (32): EPO RARRES2 WFDC2 YAP1 CCL7 SPINK4 CSF1 DTNB GOLM2 SIGLEC7 OGN NECTIN2 OCLN CTHRC1 MVK TNFRSF4 ITGA11 GLA SPON2 TNFRSF10B SEPTIN8 EFNA1 FSTL3 FURIN FAM20A EDA2R CRHBP MZB1 STAB2 SORBS1 IL18 EPHA2
Column: JNC-169-0-s002.pdf-192-CRELD1

Genes (32): CA14 FAM3C PIK3IP1 AMBP ATRAID TNFRSF13B TGFBR2 MDK ACVRL1 TPP1 GHRL B2M LILRB4 ANGPT2 ERMAP CD48 CSTB IL17C C7 GIPC2 CD72 BTN2A1 IL18BP TGFA OSCAR LMNB2 LGMN RBFOX3 C2 C1RL CCL16 CD300E
Column: JNC-169-0-s002.pdf-193-PTPRC

Genes (32): IL4R IGSF8 RELT SEL1L GRN CSF3 LRP11 PBLD CTSL DUT MMP7 TNFSF13B EFEMP1 LBP PLAT PILRA B4GALT1 ST6GAL1 SIRPB1 SPON1 TNFRSF6B SCPEP1 C3 DPY30 ARSA CST3 ECHS1 MARCO ULBP2 OMG BST2 CRH
Column: JNC-169-0-s002.pdf-194-SPINK1

Genes (32): GCHFR FCRL5 LETM1 ALCAM CHRDL1 PRUNE2 ANXA10 NGRN HHEX MIA CD79B FGA AGR2 NPDC1 ZNRD2 TALDO1 CD4 VEGFB CXCL8 CXCL16 CRIM1 CRELD2 THOP1 POF1B SSNA1 CHGA A1BG TCN2 ADAM8 TNFSF8 IL2RA PDCD1
Column: JNC-169-0-s002.pdf-195-OSMR

Genes (31): P4HB PTGDS LDLR KLRF1 ADAMTS13 CST7 BSG CCL14 MAP2 SMPD1 SLMAP C5 DPP7 LAMP3 NIT2 IL33R NHERF2 BACC1 CD40 BTN3A2 CCL18 IL6ST TP53I3 NBL1 RBP2 SFRP1 LY9 PDCD1LG2 FN1 VWC2 IL19
Column: JNC-169-0-s002.pdf-196-LRCH4

Genes (32): SORCS2 TIGIT ENPP6 VIT CEACAM5 HNRNPUL1 CCL4 APCS TOMM20 ZBTB17 ENAH LRIG1 EFCAB14 PCYT2 CCL11 GFAP PECAM1 EIF4EBP1 RNASE10 ESYT2 CFD LRRN1 BECN1 CDHR5 IGF1R CDON CCL25 NUCB2 BGLAP ENPP2 MOCS2 LONP1
Column: JNC-169-0-s002.pdf-197-SLAMF6

Genes (32): PAGR1 NUDT16 TIMD4 CEACAM21 ABRAXAS2 LEO1 CD14 DPP6 PRDX3 SERPINA1 CHL1 CD99L2 NEFL KIF22 PREB MTIF3 CXCL10 PPP1R14D NAAA CLPP GRHPR PRKAR2A NFKBIE C1S VAT1 SEZ6L UBE2L6 FCRL2 MECR PTN TNFRSF8 CCL13
Column: JNC-169-0-s002.pdf-198-EEF1D

Genes (32): USP25 NFU1 HEXIM1 DBI FABP2 FNTA LCN15 IL17A TNFSF10 ADAMTS1 F13B CASC3 ATG16L1 PDCD5 IFNL1 TREML2 ADGRF5 CD2AP PRND SH3GLB2 WASHC3 AMN CNP CXCL11 CLEC14A DPP10 TNFRSF21 CXCL9 DNAJC6 WDR46 AP3B1 REG3A
Column: JNC-169-0-s002.pdf-199-DTYMK

Genes (31): AKT1S1 SSC5D ADA2 APOC1 ANGPTL2 ADH4 NECTIN4 PLA2G7 GRSF1 TXN GSTA3 IMPACT GDF15 CNTN3 APOA4 GADD45GIP1 AFM FKBPL SWAP70 TREH FTCD NPY UPB1 ITIH3 ACOT13 SPINK1 REN IGFBP1 CCL20 TFF1 ADIPOQ
Column: JNC-169-0-s002.pdf-200-L3HYPDH

Genes (31): SLC39A5 NCAM2 CRLF1 PTK7 SERPINA4 DSC2 LAMP2 LCAT GPA33 FGFBP2 FGL1 LPO ASAH2 SLITRK2 GAST SFRP4 CD163 SPINT1 SORD GHR ITGAV CLEC4M CD164 GPC5 KIT C9 MZB1 BTD CEACAM16 MLN ATRN
Column: JNC-169-0-s002.pdf-201-TCN2

Genes (7): SCRG1 FGF5 CD63 LRRN1 OSCAR SLAMF7 RECK
Column: JNC-169-0-s002.pdf-202-PBXIP1

Genes (32): GCG CD276 FURIN SSC4D IGFBP2 AMOT GHR KHK PCBD1 FABP4 IGSF9 FGF23 GSTA1 LGALS3BP SERPINF1 ADAM12 LEP PLAUR YAP1 SERPIND1 ADH1B CSF1 GSTA3 CALB2 CKB AFM NPC2 RTN4R IMMT ADH4 CFH CFI
Column: JNC-169-0-s002.pdf-208-UPB1

Genes (32): SERPINA5 PILRB CLEC4A CYTL1 THY1 NPTXR LDLR CD36 IL4R OMD ALDH3A1 TREH MFAP5 GFAP ADAMTS15 GALNT10 COL3A1 NAGPA DCXR CD164 INSL5 CLSTN2 PILRA LCAT TNFSF12 PON1 CTBS CLUL1 FNTA IL33R NPY ENO3
Column: JNC-169-0-s002.pdf-209-NTRK3

Genes (32): IGFBP6 PTH TTR LGALS3 EGFR AHSG MEGF9 ASGR2 SERPINA4 EFCAB14 FCN1 ACE VCAN FN1 SCG2 GBP1 FGL1 SCRIB RAB44 ESAM SERPINA12 HRG CXCL6 ESM1 F7 IL19 DIPK2B AKAP12 CD160 PDGFRA APCS NEFL
Column: JNC-169-0-s002.pdf-210-CFD

Genes (31): LYPD3 KLKB1 SMAD1 CDH6 ATXN3 ERBB3 CD33 APP NFASC PLXNB2 TARS1 CTHRC1 TIGAR RRM2B SELENOP PBXIP1 F13B CFP HGFAC ISM2 CPA4 TP53 FNDC1 IL15 GDF15 ECM1 MEGF10 F10 RET CCL5 RNASE6
Column: JNC-169-0-s002.pdf-211-TK1

Genes (32): NPY KLRB1 DPP6 CD8A ACAA1 EDN1 FAM20A SHISA5 RBP7 RELT BCAN APOE IFI30 CLEC3B GSTA3 OMG TNFSF12 EGFR TCOF1 TNFSF10 GZMA LRTM2 KHK PCSK9 PLAUR TGFA DCN GHR AMOT NEFL RBFOX3 AOC3
Column: JNC-169-0-s002.pdf-212-IGFBPL1

Genes (25): LDLR OSM VWA1 PBLD DNER LCAT CEP43 PTH1R TNFRSF13C CAPG PTPRM KLRD1 ABL1 ERN1 PPP1R14D IQGAP2 C9 F7 IL19 NPTXR CEACAM16 SELPLG NOTCH1 CES3 PRELP
Column: JNC-169-0-s002.pdf-213-NCR3LG1

Genes (18): ADH1B GSTA1 CTSD HIP1R UPB1 CFI ALDH1A1 NHLRC3 FTCD DTNB ADH4 MEP1A SSC4D PCOLCE CPM CRHBP CCL21 CDH2
Column: JNC-169-0-s002.pdf-218-Protein

Genes (31): BECN1 FLRT2 KIT SCG2 LY9 OMD HNMT FAM3D PTPRR SORD PBLD LAIR1 BOLA1 CNTN5 PAMR1 CPQ PLSCR3 THOP1 GRHPR TALDO1 FSTL1 NGRN GAS2 DNER ZNRD2 NXPH3 KYNU LRRC25 CPXM2 ASS1 SIGLEC6
Column: JNC-169-0-s002.pdf-219-B3GNT7

Paper: PMC12676662 (part 1 of 2)
